Paper: PMC11118506
Gene lists read by software from the paper's tables and supplementary files (Rummagene). Names were converted to human gene symbols, whatever the organism studied; row order is not kept.

Column: antioxidants-13-00598.nxml-Table_1-Gene_Symbol
Genes (27): CABP2, CDH23, COCH, COL11A2, DIAPH1, ESRRB, EYA4, GRXCR1, HGF, KCNQ4, LHFPL5, LOXHD1, MYH14, PJVK, POU3F4, PRPS1, PTPRQ, SERPINB6, SLC17A8, SLC26A4, SLC26A5, STRC, TECTA, TMC1, TMPRSS3, TRIOBP, WHRN

Column: antioxidants-13-00598.nxml-Table_1-DFN_Locus
Genes (22): CABP2, COCH, COL11A2, DIAPH1, EYA4, GRXCR1, HGF, KCNQ4, LHFPL5, LOXHD1, MYH14, PJVK, POU3F4, PRPS1, PTPRQ, SERPINB6, SLC17A8, SLC26A4, STRC, TMPRSS3, TRIOBP, WHRN
